Source: Rummagene, which extracts columns of genes from supplementary tables. Genes are given as human symbols even where the study used another organism, and not in the table's order.

Genes (19): NLRC3, GYPC, CYTH4, CD28, CERKL, FGR, GPR34, BTLA, SAMD9L, CLEC4A, CD244, CD80, IGSF6, EVI2B, LCP2, FCRL3, FOXP3, FUT7, LY9
Column: 12935_2021_Article_2333.nxml--IRG_1
Caption: IRGPs were established. We removed IRGPS, which had less variation (0 or 1 < **2**)  The prognostic IRGPs and their risk coefficients involved in PRSMGPR174FASLGRGS18RHOHLILRB4STAC3SLAMF7LY9IL10RARASAL3TFECLST1TNFSF13BSLAMF8ZC3H12DSIGLEC1TMEM140

Genes (17): LY9, LILRB4, ZC3H12D, SIGLEC1, TNFSF13B, GPR174, TMEM140, STAC3, FASLG, RHOH, RASAL3, IL10RA, SLAMF8, SLAMF7, TFEC, LST1, RGS18
Column: 12935_2021_Article_2333.nxml--IRG_2

Paper: PMC8638517
